Gene lists read by software from the paper's tables and supplementary files (Rummagene). Names were converted to human gene symbols, whatever the organism studied; row order is not kept.

Genes (8): SP1 SP2 SP3 SP4 SP5 SP6 SP7 SP8
Column: sensors-22-06259.nxml--Spot
Caption: of the solar cells between 55.6 (SP2) and 79.3 °C (SP3), as indicated in **Table 2**  Temperature measurements on different points of the PV systemsSP1SP2SP3SP4SP5SP6SP7SP8

Paper: PMC9416358
